Paper: PMC12007672
Source: Rummagene, which extracts columns of genes from supplementary tables. Genes are given as human symbols even where the study used another organism, and not in the table's order.

Column: iovs-66-4-28_s001.pdf-0-Gene_Name
Genes (5): HMGB1, NLRP3, TLR4, IL6, GAPDH
